Paper: PMC8744677
Gene lists read by software from the paper's tables and supplementary files (Rummagene). Names were converted to human gene symbols, whatever the organism studied; row order is not kept.

Column: supp_gr.276025.121_Supplemental_Data_S1.txt--gene_id
Caption: Supplemental Material
Genes (649): FKBP10, FYCO1, HNRNPUL1, ACBD5, CXCL16, HPS4, RASEF, PDGFRL, NUDT3, IFNG, PDZD11, COXFA4L3, PIGL, VASN, GCG, RANBP1, SERPINB9, CALR, APOBEC3A, GAS2L3, MORF4L1, PFKFB2, GAS7, TMEM163, RIN1, NRIP3, TARS3, PRIM1, RGS2, ABHD5, GPR19, ADRA2A, TIA1, GNG5, KALRN, ATP5F1D, N4BP2L2, RNF32, ART3, SPRR1A, IL1R2, YIPF3, SORBS2, IRF8, ETFBKMT, RPS25, FGF4, ZNF317, DOK4, OLIG2, SP140, FBXL16, ZNF431, CDK5RAP1, RPL27A, TACC3, KRTAP3-2, RPL4, COMMD1, TFPI2, C3orf62, XNDC1N, INHBA, RPL13A, PADI3, CHGA, MAML1, KASH5, MRPL11, NFKBIA, SLC7A3, TSPAN1, CLCN1, ADNP2, FBN2, RPL36A-HNRNPH2, UNC45B, ACTN1, BNC1, MXRA5, C1QTNF3, RAB8B, FETUB, DLX6, CHRNB2, PPFIA2, FAAP100, BRDT, FGF18, ZNF256, ZNF85, TFF1, TECTB, C16orf86, SGCE, DLX4, DEFA6, WDR41, REEP1, KRTAP16-1, GOLGA3, SEC24C, PLA2G6, ANKRD17, KDM2A, SYNGR2, PPIL3, MRS2, SLCO2A1, WWP2, PYGO1, CKAP4, RGS10, BTBD2, ITGBL1, BTN3A2, SCGB3A1, COXFA4L2, ZNF430, SNX27, AARSD1, ZFYVE26, SPTSSB, PIP4P2, KRT12, PTPDC1, AGPAT3, RAET1E, NR0B1, SLC9A7, DYRK4, HES6, KRTAP4-6, DST, STK10, GABARAP, SET, CNTNAP5, H3-4, GSX2, PIK3C3, NPAS1, ACP3, COBLL1, SHANK2, SLC27A2, GAL3ST1, CCL1, TOX2, AKIRIN2, NOP10, NIPAL4, DERL3, GNB5, FMNL3, BAP1, CGA, CCL11, CXCL1, SLC46A2, GAB1, DPY19L2, DDN, AVEN, EDN1, DNAJC7, RPS2, CLSTN1, NAPA, GRWD1, TAFA5, RPL13, PACS1, GNL3L, CKM, NPFFR1, SIRPG, GCC1, TNFRSF10C, UGT1A1, TSSK6, DDC, TMC8, TSFM, UNC5D, OIT3, E2F8, ARSA, RNF121, VCAM1, C4BPA, IL4, PPARG, HDAC9, G0S2, SCRN3, TG, DNMT3B, SRARP, PRKCH, TMED2, TREX1, COQ10A, DHX58, DDIT4L, EXPH5, DMKN, FOS, NEFM, BEX4, CYTL1, GNMT, DUOXA2, ZCCHC10, GJA4, RPL30, EGR2, MYO18A, NSDHL, RPL24, FOXO4, DEMA1, VGLL2, IDS, SYN1, FLAD1, MYOCD, TRIM63, FRMPD4, PDGFB, MORC1, RGS1, HNRNPF, KLHL40, AKAP1, SNAP23, KRTAP4-3, CARNS1, SELP, RPS6, MTDH, GGCX, RPLP2, MMD2, NEFH, UBE2N, SLC7A4, RSBN1, REG4, SKIC8, VSIG8, C1S, ITM2B, RPS10-NUDT3, LCE6A, IRF2BPL, SELE, LAIR2, RPL31, FADD, NAIF1, BORCS6, RBKS, KMT2C, OSCAR, A2ML1, RFPL4B, SLC29A3, ACSL1, KRTDAP, DCAF8, CIT, BMP1, ALPL, VPS72, AGBL4, PRR15, FHL1, FLG, UGT3A1, ZNF878, HPGD, MMP13, PRAC1, ANGPTL8, CXCL10, STMN4, FBLIM1, RPS24, DLL4, EIF4EBP1, SLC25A42, AKR1C1, PWP1, ALDOB, APOC3, TRIM34, ISM2, CPS1, CORO1B, HRG, PIP, SOX3, STX11, PROCR, ACE, RPS20, LTF, MYCL, FAM163A, TRIM69, ZNF724, TRIM5, MUSTN1, LCK, NMD3, PROCA1, CAPN14, TUBA4A, TTR, PGC, MEIS1, RPS27, NPTX1, RPS14, TRIM56, KBTBD11, CPSF2, PDE10A, NRAS, UGT2B10, TRERF1, TH, OSBPL9, RBM5, MNAT1, NUTF2, HDC, RBPJL, MAP4K5, SORT1, KRTAP4-1, MPZL1, SLC66A1, NPFF, PCDH7, KRT39, LIMCH1, RPRML, CHCHD3, COL21A1, GNLY, AP2S1, DDAH1, CLMB, BHMT2, SLURP1, RPL37A, HS2ST1, CHODL, SPDYC, MGRN1, SHMT2, GRM5, ZNF737, NPPA, RTL8C, CARTPT, RNF144B, STING1, GNB3, TTLL4, ZNF350, MLN, NUP133, CNTN4, LRRC74B, KLRK1, RPS3, MSX2, KRTAP1-3, RNF103-CHMP3, DYNC2H1, ZNF726, ANKRD12, PRMT2IP, TNS4, NCS1, CD34, SPATS2L, CITED1, CNTFR, SLC22A7, CRYBB2, PIGC, HDAC1, CREG2, ZCCHC7, DEFA5, PRM1, ABCA13, MRAS, GLRX, TENM2, TMPRSS15, TUBA1A, DBN1, COX7C, PRSS35, ZNF580, GVQW3, POU2AF1, IL17RC, SPTSSA, AKR1C4, CCDC61, KANK4, TMTC4, TRMT5, KRTAP13-1, LIFR, DUT, SATB1, RPL7, CCDC9B, HLA-G, DEDD2, SMR3A, ARHGAP22, HSD3B2, BABAM1, TRIM29, TUBB2B, CERKL, UGT8, PTCD1, TBX6, HIF1AN, ADPRHL1, HAMP, FNDC7, HMGB1, MUC6, DIO3, MIOX, HPS1, TXNRD1, HEBP2, SRD5A1, PPCDC, MYH8, GFRA1, FAM181A, PTPRD, ABCD4, ZNF385A, SNF8, NME7, ALPK2, SERPING1, UBA52, VNN1, CHI3L1, MYO15B, MACROH2A1, NUDT12, DYNC2LI1, EXOSC5, APOB, KRT6C, RHOQ, MLEC, COL23A1, RPS21, NUP160, CD83, CMPK2, C1orf174, RBP5, CSHL1, SRPK3, MST1R, ZNF70, MYCBP2, HBG2, CTPS1, COMMD9, RIPPLY1, PCP4L1, DNTTIP2, BPIFA2, RPL15, TGS1, FBLN5, DNAJA3, SHC3, ARRDC2, SLC25A35, CXCR4, P2RX3, SERPINB2, ZNF91, LMTK1, GBA1, APP, DKK3, MGST2, NAT1, CD4, PFKM, NOSIP, GLYCTK, MT1G, MT3, ZNF790, AQP5, ICA1, HNF4A, NFKBIZ, PIGV, NUDT19, MME, AMBRA1, SNRPD1, FAM221A, OSBPL7, BCL7A, TNNC1, FDCSP, TCL1A, CILP, KRT6B, ARHGAP36, IRF5, HIF3A, ZNF207, RIC8B, CAVIN1, NOL6, SLC35B1, PHETA2, OSTN, HDX, DPM3, VAV1, ADNP, CA2, ADAMTS17, CP, DTX3, EMSY, FBXO45, REV3L, SHOX, DHRS2, POSTN, MPZ, PCP2, CRB3, LYPD5, TP53I13, IL13, GPN1, ZNF66, MMP10, POLR2K, KLK7, CFAP298, APOE, MYF5, LINGO1, ACTA2, G6PC1, PAK3, IFI16, SYCN, PCNA, DPPA4, SMR3B, TNFRSF11B, SOX6, KRT34, KRT19, UTP25, NLRP1, BNIP5, WASHC3, APOL2, LIPF, DISP3, PLPPR1, AGPAT1, GP9, GPR62, ATP2A1, CALB2, SPACA3, DCSTAMP, NPY, APOLD1, NR2C2AP, ERP44, EGR4, RGS20, KRTAP4-4, ZNF254, DENND3, NEUROG2, GSK3B, BAIAP3, PRPF6, MUC19, RPL38, PTGS2, MMP7, S100A13, PRDM6, SPON2, ACTA1, HAUS8, CSF1, CXCL2, FSHB, GPS2, RPL7A, MZF1, H2AC1, FOSB, RNF223, RRAGB, LRFN2, PRKAG2, IRF9, KRTAP19-5, BRPF1, SAE1, SEMG1, ZNF273, RPS16, AQP1, DPAGT1, GPR15LG, HIF1A, PGPEP1L, LRPAP1, IFT43, CDK9, NPAS4, TCF4

Column: supp_gr.276025.121_Supplemental_Data_S1.txt--gene_name
Caption: Supplemental Material
Genes (654): GNMT, CD4, CD83, CERKL, RPL38, WWP2, RPL37A, BAP1, RRAGB, HMGB1, C1QTNF3, APOE, ZNF626, NME7, HPGD, H3-4, ZNF790, TOX2, FBLN5, NRAS, TRIM34, SLC35B1, KRT34, FYCO1, RBM5, H2AC17, SET, SLC66A1, REV3L, LIPF, CIT, CXCL1, PROCR, UBE2N, RPL30, RGS1, CDK5RAP1, PAK3, GPR15LG, BMP1, TAFA5, UGT2B10, MYF5, ANGPTL8, TENM2, MPZL1, APP, CCDC9B, FBLIM1, HIF1A, AQP1, MXRA5, IL13, CHGA, UTP25, CA2, EDN1, PLPPR1, SERPINB2, GLRX, CXCL16, DHX58, OLIG2, TCF4, MYCL, AQP5, NEFM, AARSD1, PACS1, NEUROG2, YIPF3, ACTN1, COMMD1, RPS20, CSF1, OSTN, MIOX, RPRML, SNF8, RPL13, RPS16, ZNF737, DDIT4L, ABCA13, GCG, FOS, TRIM69, GOLGA3, SLC22A7, TUBA1A, TNS4, NPFFR1, RANBP1, CCL11, KRT19, BORCS6, EMSY, ART3, PTGS2, NCS1, EXOSC5, TGS1, AGBL4, AGPAT3, HIF1AN, SEMG1, STK10, HPS4, SGCE, AKIRIN2, HAMP, NOP10, TMEM163, RNF144B, DNTTIP2, HNRNPF, IRF8, MME, PRAC1, NAPA, GSX2, BNIP5, SHC3, PGPEP1L, ADNP2, IFT43, VSIG8, TFF1, LCE6A, KRTAP1-3, DLL4, SNAP23, DMKN, RASSF5, TRIM5, G0S2, CP, ZCCHC7, DPM3, NSDHL, RSBN1, NPAS1, RBPJL, NPY, REG4, COL23A1, RPS6, AKAP1, SNX27, KRTAP4-1, UNC5D, DDN, GGCX, GRWD1, MYCBP2, NPFF, PIGC, SP140, TSPAN1, GPR19, MORF4L1, TIA1, PRIM1, KRT6B, RPL27A, ZNF317, DST, USP27X, FHL1, EXPH5, H2AC19, TRIM63, PTPRD, GNB5, RGS2, RPS10-NUDT3, DPPA4, CALR, OSBPL7, HS2ST1, ISM2, A2ML1, RPS2, SPTSSA, E2F8, UBA52, DYNC2H1, VPS72, DDAH1, NPAS4, PRPF6, ADRA2A, PRSS35, MMP10, DUT, ZNF66, CTPS1, DLX4, RBKS, DTX3, HSD3B2, TFPI2, STX11, PIGL, VASN, GNG5, RNF32, ZNF207, KALRN, NEFH, DERL3, HAUS8, PIP4P2, SEC24C, DUOXA2, APOC3, HPS1, ALPK2, TRIM29, TTR, RASEF, ETFBKMT, IFNG, TUBB2B, NFKBIZ, AP2S1, RPL36A-HNRNPH2, CCL1, PCNA, BEX4, FAM181A, PROCA1, DNAJA3, CHI3L1, SMR3A, RNF223, PRMT2IP, ANKRD12, KRT39, ITM2B, VCAM1, DNAJC7, ACE, TRERF1, LYPD5, APOB, SORT1, LRFN2, INHBA, TNFRSF11B, C16orf86, MUC6, GJA4, RPLP2, ZNF724, PRM1, TARS3, CARTPT, SLURP1, BAIAP3, FOXO4, NAT1, RPL7A, LRPAP1, MAP4K5, FLAD1, PRR15, GPR62, MUSTN1, C1S, FBXO45, TECTB, MYH8, LMTK1, APOL2, SKIC8, RPL24, ZNF385A, RTL8C, HBG2, FADD, ACTA1, RPS14, EIF4EBP1, COBLL1, DCAF8, KRTAP19-5, FETUB, SHANK2, ZNF70, DLX6, AKR1C1, WDR41, FOSB, TSSK6, COXFA4L3, HDAC1, RIN1, EGR2, RPL13A, PPIL3, CARNS1, ADNP, RPS24, KLRK1, SPATS2L, BRDT, SLC7A3, ATP2A1, IRF9, TG, C1orf174, IDS, CDK9, SLC9A7, MLEC, APOLD1, KANK4, DDC, FAM221A, PTCD1, DENND3, GABARAP, KASH5, MUC19, SNRPD1, TH, ALDOB, NUDT3, LIMCH1, CREG2, KRTAP13-1, KBTBD11, RPL7, VNN1, TRMT5, LIFR, PHETA2, OIT3, CPS1, SLC25A42, APOBEC3A, SLC27A2, CPSF2, PDZD11, DNMT3B, TXNRD1, KRTAP4-3, KMT2C, DYRK4, NLRP1, IL4, TMED2, MT3, DIO3, NUDT19, ADAMTS17, NAIF1, KDM2A, HDAC9, ZNF580, ZCCHC10, SYCN, SELE, SHOX, ZFYVE26, FKBP10, LINGO1, FAM163A, BTN3A2, KRT12, POSTN, SOX6, FBXL16, PIGV, TTLL4, TACC3, DBN1, BTBD2, MAML1, SORBS2, POU2AF1, GNL3L, PRDM6, PRKAG2, MZF1, PCDH7, HDX, GAS2L3, DEFA5, OSBPL9, IRF2BPL, CALB2, OSCAR, DISP3, FGF4, FLG, GBA1, RPL4, G6PC1, KRT6C, GLYCTK, SPRR1A, CAVIN1, TUBA4A, DPAGT1, SIRPG, DEMA1, HNF4A, PCP4L1, ABCD4, KLK7, MEIS1, HEBP2, GRM5, AKR1C4, SLC25A35, KRTAP4-6, DKK3, MNAT1, PDGFRL, NMD3, GPS2, BHMT2, MST1R, ITGBL1, CKAP4, MRPL11, PPARG, VGLL2, TMTC4, RGS20, SCNM1, NR0B1, UGT3A1, EGR4, NOSIP, RPS27, GPN1, TSFM, TBX6, CHRNB2, UGT8, CNTFR, NUDT12, MPZ, SATB1, CRB3, ACP3, SCRN3, RPL15, C4BPA, PADI3, DOK4, GNLY, SLC7A4, IRF5, CNTN4, RGS10, PYGO1, ARSA, PLA2G6, ZNF431, DHRS2, TCL1A, SLC46A2, HES6, WASHC3, IL17RC, CXCL10, CRYBB2, TREX1, TP53I13, STMN4, IL1R2, CNTNAP5, CHCHD3, SELP, ZNF91, ERP44, SMR3B, PPFIA2, BCL7A, BABAM1, CKM, CAPN14, DPY19L2, CXCR4, MMP13, TMC8, MTDH, MT1G, CXCL2, FNDC7, COMMD9, MYOCD, CSHL1, SRARP, MRAS, PGC, CD34, RPS25, COX7C, GNB3, PFKFB2, ARHGAP36, NIPAL4, P2RX3, COQ10A, BNC1, CMPK2, TRIM56, RBP5, KRTAP16-1, CLSTN1, RAET1E, GAS7, ALPL, C3orf62, KRTAP3-2, ARHGAP22, RIC8B, SLC29A3, CORO1B, SPON2, CFAP298, TNNC1, HIF3A, ACSL1, HDC, CITED1, RNF121, SERPINB9, MLN, COXFA4L2, MYO15B, NUTF2, ACBD5, NPPA, ATP5F1D, PDGFB, FBN2, SHMT2, AMBRA1, CYTL1, PRKCH, MYO18A, SERPING1, CGA, FRMPD4, NUP133, CCDC61, FDCSP, KRTDAP, HNRNPUL1, NUP160, ANKRD17, SPTSSB, MGST2, PIP, GP9, ADPRHL1, UNC45B, RFPL4B, BPIFA2, NPTX1, CCL14, LTF, H2AC1, FGF18, ABHD5, MACROH2A1, PIK3C3, MSX2, BRPF1, NR2C2AP, GAB1, VAV1, GAL3ST1, PFKM, DYNC2LI1, AGPAT1, MGRN1, CLCN1, KRTAP4-4, RHOQ, ZNF726, S100A13, GSK3B, MMP7, CHODL, LCK, REEP1, ZNF256, CILP, SAE1, STING1, ZNF430, ZNF254, GFRA1, SCGB3A1, COL21A1, ACTA2, NRIP3, ICA1, DCSTAMP, RPS3, RPS21, UGT1A8, MRS2, SRD5A1, GCC1, MORC1, NFKBIA, FSHB, HRG, PWP1, SRPK3, RIPPLY1, SOX3, DEDD2, AVEN, TNFRSF10C, SYNGR2, RNF103-CHMP3, FAAP100, N4BP2L2, LAIR2, MMD2, RAB8B, NOL6, TMPRSS15, SLCO2A1, SPACA3, PPCDC, PDE10A, RPL31, IFI16, FMNL3, PAGR1, POLR2K, KLHL40, PTPDC1, HLA-G, ARRDC2, ZNF85, SPDYC, ZNF273, PCP2, ZNF878, SYN1, ZNF350, DEFA6, CLMB
